Paper: PMC8733693
Gene lists read by software from the paper's tables and supplementary files (Rummagene). Names were converted to human gene symbols, whatever the organism studied; row order is not kept.

Column: Table_2.xlsx-Sheet1-Table_S2_ICB_treatment_signatures
Caption: Click here for additional data file
Genes (91): ACTR3, ADA, AKAP5, APOBEC3A, ATF5, ATG3, ATP1A3, ATP1B3, CCL25, CCL3, CCL3L1, CCL4, CCL5, CD72, CD8A, CD8B, CENPP, CLEC4D, CLEC4E, CLEC6A, CXCL10, CXCL11, CXCL9, DCK, EAF2, EED, EID3, FBXO10, FBXO5, FGFR1OP2, GBP5, GCH1, GNLY, GPR15, GYG1, GZMB, GZMH, HMGB2, IFNG, IL12RB2, IL21, IL27, KCNJ10, KIF5C, KIR2DL3, KIR2DL4, KIR2DS4, KIR3DL1, KIR3DL2, KLRC1, KLRC2, KLRD1, LAG3, LILRA3, MCM5, MEF2B, MICB, MT1H, MYH6, MYO7A, NBN, NCK1, NCR1, OPTN, OTOF, PDCD1, PDK1, PHF19, PIF1, PSMB9, PSME2, RAB39B, RIPK2, S100A8, SCLT1, SDS, SH2D2A, SH3BP1, SLC2A6, STAG3, STAT1, TAP1, TAP2, TLR9, TRPM2, TSHR, UHRF2, VRK2, XCL1, XCL2, XRN1

Column: Table_4.xlsx-Mutation-Mutation
Caption: Click here for additional data file
Genes (649): ABCA10, ABCA12, ABCA13, ABCA9, ABCB1, ABCB5, ABCC11, ABCC9, ACACB, ACAN, ACTN2, ADAMTS12, ADAMTS16, ADAMTS18, ADAMTS19, ADAMTS2, ADAMTS20, ADAMTSL3, ADCY2, ADCY8, ADGRB3, ADGRG4, ADGRL2, ADGRL3, ADGRL4, ADGRV1, AFF2, AHNAK, AHNAK2, AKAP13, AKAP6, AKAP9, ALMS1, ALPK2, AMER3, ANK1, ANK2, ANK3, ANKRD17, ANKRD30A, ANKRD30B, ANKS1B, ANO4, ANO5, APC, APOB, ARID1A, ARID1B, ASCC3, ASH1L, ASPM, ASTN1, ASTN2, ASXL3, ATM, ATP10A, ATP10B, ATRNL1, ATRX, BCHE, BCLAF1, BCORL1, BIRC6, BLTP1, BOD1L1, BRAF, BRCA2, BRINP1, BRINP2, BRINP3, BRWD3, C6, C7, CACNA1A, CACNA1B, CACNA1C, CACNA1E, CACNA2D1, CAMTA1, CCT8L2, CD163, CD163L1, CDH10, CDH12, CDH18, CDH23, CDH6, CDH7, CDH8, CDH9, CDKN2A, CENPE, CENPF, CFAP61, CFAP65, CFH, CHD5, CHD7, CHL1, CHRM2, CLCN1, CLSTN2, CMYA5, CNGB3, CNKSR2, CNTN1, CNTN3, CNTN5, CNTNAP2, CNTNAP4, CNTNAP5, COL11A1, COL12A1, COL14A1, COL15A1, COL19A1, COL1A2, COL22A1, COL24A1, COL3A1, COL4A2, COL4A4, COL4A5, COL5A1, COL5A2, COL6A3, COL6A6, COL7A1, COL9A1, CPED1, CPS1, CR1, CRACD, CRB1, CREBBP, CSMD1, CSMD2, CSMD3, CTNNA2, CTNNA3, CTNND2, CUBN, CUX2, DCAF12L1, DCAF12L2, DCAF4L2, DCC, DCDC1, DCHS1, DCHS2, DGKB, DGKI, DIDO1, DISP3, DLC1, DMBT1, DMD, DMXL1, DNAH10, DNAH11, DNAH17, DNAH2, DNAH3, DNAH5, DNAH7, DNAH8, DNAH9, DOCK10, DOCK2, DOCK4, DPP10, DPP6, DSCAM, DSCAML1, DSG3, DSG4, DST, DYNC1H1, DYNC2H1, DYSF, DZIP3, EGFR, EPB41L3, EPHA3, EPHA5, EPHA6, EPHB1, EPHB6, ERBB4, ERICH3, EYS, F13B, F5, F8, FAM135B, FAM47A, FAM47B, FAM47C, FANCM, FAT1, FAT2, FAT3, FAT4, FBN1, FBN2, FBN3, FBXL7, FCGBP, FCRL5, FER1L6, FLG, FLG2, FLNA, FLNC, FMN2, FN1, FNDC1, FOLH1, FRAS1, FREM2, FRMPD1, FRY, FSCB, FSHR, FSIP2, FSTL5, GABRA2, GABRG1, GALNT13, GALNT17, GARIN3, GLI3, GOLGB1, GPR158, GRID1, GRID2, GRIK2, GRIN2A, GRIN2B, GRIN3A, GRM1, GRM5, GRM7, GRM8, HCN1, HDAC9, HECTD4, HECW1, HEPH, HERC1, HERC2, HFM1, HGF, HIVEP3, HMCN1, HRNR, HSPG2, HUWE1, HYDIN, ICE1, IGF2R, IGSF1, INSRR, ITGA8, ITGAD, ITGAX, ITIH6, ITPR2, ITPRID1, KALRN, KCNA4, KCNB2, KCNH1, KCNH5, KCNH7, KCNH8, KCNJ3, KCNT2, KCNU1, KDR, KEAP1, KIAA1549L, KIF21B, KIF2B, KLHL1, KLHL4, KMT2A, KMT2C, KMT2D, KRAS, L1CAM, LAMA1, LAMA2, LAMA4, LAMA5, LAMB4, LCT, LEPR, LPA, LRFN5, LRP1, LRP1B, LRP2, LRRC4C, LRRC66, LRRC7, LRRIQ1, LRRK2, LRRTM1, LRRTM4, LTBP1, LYST, MACF1, MAGEC1, MAGEL2, MAGI2, MAP2, MDGA2, MDN1, MED12, MED12L, MGA, MGAM, MKI67, MKRN3, MMP16, MMRN1, MORC1, MROH2B, MS4A14, MTUS2, MUC16, MUC17, MUC2, MUC3A, MUC5B, MXRA5, MYCBP2, MYH1, MYH13, MYH15, MYH2, MYH4, MYH6, MYH7, MYH8, MYO16, MYO18B, MYO3A, MYO7B, MYOM2, MYPN, MYT1L, NALCN, NAV2, NAV3, NBAS, NBEA, NCAM2, NCAN, NCKAP5, NDST4, NEB, NELL1, NES, NEXMIF, NF1, NFE2L2, NID2, NLGN1, NLGN4X, NLRP12, NLRP13, NLRP14, NLRP3, NLRP4, NLRP5, NLRP7, NLRP8, NOS1, NOTCH1, NOTCH4, NPAP1, NRAP, NRCAM, NRG3, NRK, NRXN1, NRXN3, NTRK3, OBSCN, OCA2, OR10G8, OR1C1, OR2AK2, OR2G2, OR2G6, OR2L13, OR2L2, OR2L8, OR2M3, OR2M5, OR2T3, OR2T33, OR2T4, OR2W3, OR4A15, OR4C15, OR4C6, OR4M1, OR4M2, OR5F1, OR5L1, OR5L2, OR6F1, OR8H2, OR8U1, OTOF, OTOGL, OVCH1, PAPPA, PAPPA2, PARD3B, PCDH10, PCDH11X, PCDH15, PCDH17, PCDHA2, PCDHA3, PCDHA5, PCDHB12, PCDHB4, PCDHB7, PCDHB8, PCDHGA2, PCDHGA3, PCDHGB2, PCLO, PDE10A, PDE1C, PDE3A, PDE4DIP, PDGFRA, PDZD2, PDZRN3, PEG3, PIK3CA, PIK3CG, PKD1L1, PKHD1, PKHD1L1, PLCB1, PLCB4, PLCH1, PLCL1, PLEC, PLPPR4, PLXNA4, POLQ, POM121L12, POSTN, POTEC, POTEE, POTEF, POTEG, POTEH, PPFIA2, PPP1R3A, PRDM9, PREX1, PREX2, PRKDC, PRUNE2, PTCHD4, PTEN, PTPRB, PTPRC, PTPRD, PTPRT, PTPRZ1, PXDNL, PZP, RANBP2, RB1, RBP3, REG3A, RELN, RGPD4, RGS7, RIMBP2, RIMS1, RIMS2, RNF213, ROBO2, ROBO4, ROS1, RP1, RP1L1, RTL9, RTTN, RUNX1T1, RYR1, RYR2, RYR3, SACK1B, SACS, SAGE1, SALL1, SALL3, SAMD9L, SATB2, SCN10A, SCN11A, SCN1A, SCN2A, SCN3A, SCN4A, SCN5A, SCN7A, SDK1, SELP, SEMA5A, SEMA6D, SETBP1, SGIP1, SHANK1, SI, SIPA1L2, SLC12A5, SLC17A6, SLC39A12, SLC44A5, SLC8A1, SLCO1B1, SLCO1C1, SLIT2, SLIT3, SLITRK1, SLITRK2, SLITRK3, SLITRK4, SLITRK5, SMARCA4, SMG1, SNTG1, SORCS1, SORCS3, SPAG17, SPATA31A6, SPATA31D1, SPATA31E1, SPEF2, SPEG, SPHKAP, SPTA1, SRCAP, SRRM2, ST18, ST6GAL2, STAB2, STK11, STON1-GTF2A1L, SVEP1, SYNE1, SYNE2, TAF1L, TBX22, TCHH, TECTA, TENM1, TENM2, TENM3, TENM4, TEX15, TG, THBS2, THSD7A, THSD7B, TIAM1, TKTL2, TLL1, TLN2, TLR4, TMEM132B, TMEM132D, TMPRSS15, TMTC1, TNN, TNR, TNXB, TP53, TPR, TPTE, TRHDE, TRIM51, TRIM58, TRIO, TRIOBP, TRPA1, TRPC4, TRPC5, TRPM1, TRPM6, TRPS1, TRRAP, TSHZ2, TSHZ3, TTN, UBR4, UBR5, UNC13C, UNC5D, UNC79, USH2A, USP29, USP34, UTRN, VCAN, VPS13B, VPS13C, VPS13D, VWF, WDFY3, WDR17, WDR72, XIRP2, ZAN, ZBBX, ZDBF2, ZEB1, ZEB2, ZFHX3, ZFHX4, ZFPM2, ZIC1, ZIC4, ZNF208, ZNF236, ZNF423, ZNF479, ZNF521, ZNF536, ZNF676, ZNF716, ZNF804A, ZNF804B, ZNF831, ZNF99, ZP4
